Paper: PMC3777470
Gene lists read by software from the paper's tables and supplementary files (Rummagene). Names were converted to human gene symbols, whatever the organism studied; row order is not kept.

Column: cjc-31-02-100.nxml--Gene
Caption: ABC family, which are classified into seven different subfamilies (ABC A through ABC G)[8]−[11] (**Table 1**)  Demographic and clinical characteristics of the studied populationDogABCA1ABCA2ABCA3ABCA4ABCA5ABCA6ABCA7ABCA8ABCA9ABCA10ABCA12ABCA13ABCBIABCB2ABCB3ABCB4ABCB5ABCB6ABCB7ABCB8ABCB9ABCB10ABCB11ABCC1ABCC2ABCC3ABCC4ABCC5ABCC6CFTRABCC8ABCC9ABCC10ABCC11ABCC12ABCC13ABCD1ABCD2ABCD3ABCD4ABCE1ABCF1ABCF2ABCF3ABCG1ABCG2ABCG4ABCG5ABCG8
Genes (47): ABCA1 ABCA10 ABCA12 ABCA13 ABCA2 ABCA3 ABCA4 ABCA5 ABCA6 ABCA7 ABCA8 ABCA9 ABCB10 ABCB11 ABCB4 ABCB5 ABCB6 ABCB7 ABCB8 ABCB9 ABCC1 ABCC10 ABCC11 ABCC12 ABCC2 ABCC3 ABCC4 ABCC5 ABCC6 ABCC8 ABCC9 ABCD1 ABCD2 ABCD3 ABCD4 ABCE1 ABCF1 ABCF2 ABCF3 ABCG1 ABCG2 ABCG4 ABCG5 ABCG8 CFTR TAP1 TAP2

Column: cjc-31-02-100.pdf-2-Gene
Genes (12): ABCD2 ABCD3 ABCD4 ABCE1 ABCF1 ABCF2 ABCF3 ABCG1 ABCG2 ABCG4 ABCG5 ABCG8
